Source: Rummagene, which extracts columns of genes from supplementary tables. Genes are given as human symbols even where the study used another organism, and not in the table's order.

Genes (84): A4GALT ACE ACE2 ADORA1 ADORA2A ADORA2B ADORA3 ADRA1A ADRA1B ADRA1D ADRA2A ADRA2B ADRA2C ADRB1 ADRB2 ADRB3 AGTR1 AGTR2 AKR1B1 AOC3 APOE ATP2A2 CA1 CA2 CA4 CACNA1G CACNA2D1 CALCA CALCR CCL21 CHRM1 CHRM2 CHRM3 CHRM4 CHRM5 CHRNA2 CTSD DNPEP DRD1 DRD2 ECE1 EDNRA EDNRB ENPEP EPHX2 GUCY1B1 GUCY2D HIF1A HSD11B1 HTR1A HTR2A HTR2B KCNQ1 MAOB MAP3K5 MET MME NOS3 NPPB NPY1R NR3C2 P2RX3 PDE5A PDGFRB PTGER2 PTGER3 PTGER4 PTGFR PTGIR PTK2 REN ROCK1 ROCK2 S1PR2 SELE SELP SLC12A1 SLC18A2 SMS TACR1 TBC1D1 TPCN2 TPH1 VIPR2
Column: Table1.XLSX-Additional_file_2-TTD
Caption: Click here for additional data file

Genes (32): ACE ADRA1A ADRA1B CHRM1 CHRM2 CHRM3 CHRNA2 CHRNA7 COL1A1 CTSD DPP4 F2 GABRA1 GABRA2 GABRA3 GABRA5 GABRA6 GRIA2 IL10 IL6 NCOA2 PCYT1A PTEN PTGS1 PTGS2 REN RHO RXRA SLC22A5 SLC6A2 SLC6A3 TNF
Column: Table1.XLSX-Additional_file_2-Targets_of_active_compounds_of_MVO
Caption: Click here for additional data file

Paper: PMC8926352
